Source: Rummagene, which extracts columns of genes from supplementary tables. Genes are given as human symbols even where the study used another organism, and not in the table's order.

Genes (7): FURIN PCSK1 PCSK2 PCSK4 PCSK5 PCSK6 PCSK7
Column: CG-14-453.nxml--Germ-line_KO
Caption: **1**  Phenotypes of Germ-line PCSK Knock-out MicePCSK1PCSK2FURINPCSK4PCSK5PCSK6PCSK7

Paper: PMC3867721
